Paper: PMC9531753
Gene lists read by software from the paper's tables and supplementary files (Rummagene). Names were converted to human gene symbols, whatever the organism studied; row order is not kept.

Column: Data_Sheet_1.docx-1-Genes
Caption: received a basal diet supplemented with 1,000 mg/kg PFA (PFA group). The basal diets (**Supplementary Table 1**)  Click here for additional data file
Genes (9): BCL2 CLDN3 TLR4 SLC2A2 SLC5A1 CLDN2 FABP1 OCLN TJP1
